Paper: PMC3772057
Source: Rummagene, which extracts columns of genes from supplementary tables. Genes are given as human symbols even where the study used another organism, and not in the table's order.

Column: pgen.1003723.s018.xlsx-Supporting_Table_4-Unnamed_4
Caption: in ORMDL3, we have only sequenced 10 of the 17 genes within this locus (**Table S4**)  Details of sequencing and follow-up genotyping results, as well as association analyses for each SNP tested in this study.(XLSX)  Click here for additional data file
Genes (24): NOTCH1, CIITA, PUS10, CDK12, GSDMB, IL12B, INAVA, CEP43, JAK2, LAMB1, PRDM1, ERBB2, CEP72, IL23R, MST1R, ECM1, PGAP3, STARD3, STAC2, CARD9, RNF186, TPPP, CCR6, OTUD3

Column: pgen.1003723.s020.xlsx-Supporting_Table_6-Unnamed_0
Caption: (93% amplification success rate, capturing 283 Kb including 117 Kb of target exonic sequences) (**Table S6**)  Sequencing coverage per gene.(XLSX)  Click here for additional data file
Genes (55): IL12B, BTNL2, CDK12, ATG5, TPPP, PLA2G2E, IER3, OTUD3, JAK2, FCGR2A, GSDMB, IL19, PRDM1, IKZF3, MIEN1, STARD3, CEP43, ORMDL3, GRB7, ERBB2, DLD, HLA-DRA, FCGR2C, HLA-DQB1, RNF186, HLA-DRB5, IFNG, MST1R, HLA-DRB1, NKX2-3, RNASET2, CEP72, NOTCH1, CARD9, TNFSF15, MST1, IL26, PUS10, HLA-DQA1, IL10, IL22, IL23R, TSBP1, SATB2, LAMB1, CIITA, STAC2, REL, KIF21B, CCR6, HLA-A, GPSM1, INAVA, PGAP3, ECM1
